Source: Rummagene, which extracts columns of genes from supplementary tables. Genes are given as human symbols even where the study used another organism, and not in the table's order.

Genes (66): ACTB, ACTG1, ATP2A1, ATP2A2, ATP2A3, CALM1, CALM3, CALML3, CALML5, CALML6, CRK, CRKL, DUSP1, DUSP10, DUSP14, DUSP16, DUSP2, DUSP22, DUSP3, DUSP4, DUSP5, DUSP6, DUSP7, DUSP8, DUSP9, HSPA1A, HSPA1B, HSPA1L, HSPA2, HSPA8, INPP5B, INPP5E, ITPKA, ITPKB, MAPK10, MAPK11, MAPK12, MAPK13, MAPK14, MAPK8, MAPK9, MYLK, MYLK2, MYLK3, NGFR, OCRL, PIP4K2A, PIP4K2B, PIP4K2C, PIP5K1A, PIP5K1B, PIP5K1C, PLN, PRKACA, PRKACB, PRKACG, PRKX, PTEN, PXN, RPS6KA4, RPS6KA5, SYNJ1, SYNJ2, TP53, TP73, TRAF6
Column: JCMM-23-967-s003.xls-single_gene_results_GEO-gene_in_path_04010_21
Caption: high‐risk and low‐risk groups in both the GEO and the TCGA data sets (Table **S3**)  Click here for additional data file

Genes (63): ACTB, ACTG1, ATP2A1, ATP2A2, ATP2A3, CALM1, CALM2, CALM3, CALML3, CALML5, CALML6, CRK, CRKL, DUSP1, DUSP10, DUSP14, DUSP16, DUSP2, DUSP22, DUSP3, DUSP4, DUSP5, DUSP6, DUSP7, DUSP8, DUSP9, HSPA1A, HSPA1B, HSPA1L, HSPA2, HSPA6, HSPA8, INPP5B, INPP5E, ITPKA, ITPKB, MAPK10, MAPK11, MAPK12, MAPK13, MAPK14, MAPK8, MAPK9, MYLK, MYLK2, MYLK3, NGFR, OCRL, PIP4K2A, PIP4K2B, PIP4K2C, PIP5K1A, PIP5K1B, PIP5K1C, PLN, PRKACA, PRKACB, PRKACG, PRKX, PTEN, PXN, RPS6KA4, RPS6KA5
Column: JCMM-23-967-s003.xls-single_gene_results_TCGA-gene_in_path_04010_21
Caption: high‐risk and low‐risk groups in both the GEO and the TCGA data sets (Table **S3**)  Click here for additional data file

Genes (77): ADCY9, AK2, AKT1, ARHGEF7, ATF2, ATP2A2, CAMK2D, CASP3, CASP8, CCND2, CDK2, CDS2, CREBBP, CRK, CRKL, DUSP3, ELK4, EP300, FBXW11, GNB5, GPAM, GPAT4, GUCY1B1, HIF1A, HSPA8, IL6ST, IQGAP2, IRAK2, IRS2, ITPKB, ITPR1, LYPLA2, MAP2K4, MAP3K1, MAP3K11, MAP3K14, MAP3K20, MAP3K7, MAPK9, MKNK2, MSN, NOD1, OCRL, PDE3B, PDE7A, PIK3CA, PIP4K2A, PLA2G15, POLR3D, PPM1A, PPP1R12A, PPP2R1B, PPP3CB, PPP3R1, PRKACB, RAP1A, RAP1B, RBL2, RHEB, ROCK1, RPS6KA3, RPS6KA5, SLK, SMAD4, SMAD5, SMAD7, SOCS4, SOS1, STAG1, SUCLG2, SYNJ1, TGFBR2, TIAM1, ULK1, VDAC1, YWHAQ, ZMAT3
Column: JCMM-23-967-s001.xls-PAH-related_subpathways-path_04010_2
Caption: from all the reconstructed pathway graphs, which corresponded to 26 entire pathways (Tables 2, **S1**)  Click here for additional data file

Genes (82): ADCY9, AKT3, ANAPC13, ATF2, CALM1, CALM2, CAMK2D, CASP8, CCND1, CCND2, CDC23, CDK2, CRK, CUL1, DUSP1, DUSP2, E2F3, E2F5, EP300, ERBIN, FAS, GNB5, GPAM, GPD2, HSPA6, HSPA8, IDH2, IFNAR2, IRAK4, IRF9, ITPKB, ITPR1, JUN, LEF1, MAP3K7, MAP3K8, MAPK9, MAPKAPK5, MCM3, MKNK2, NME4, NME6, NOD1, P2RX4, PAK2, PDE8A, PDGFD, PGS1, PHKA1, PIK3CA, PIK3CD, PIK3R1, PIK3R3, PIP5K1B, POLR1D, POLR3K, PPP3CA, PPP3R1, PRDM4, PRKACB, PRKCZ, PTEN, RAP1B, RAPGEF4, RASA1, RHOA, ROCK1, RPS6KA3, RPS6KA5, RRAS2, SMAD7, SOCS2, SOCS5, SOS1, SPRED1, STAT3, TCF7L2, TIAM1, TLN1, TNF, VCL, WASL
Column: JCMM-23-967-s001.xls-PAH-related_subpathways-MAPK_signaling_pathway
Caption: from all the reconstructed pathway graphs, which corresponded to 26 entire pathways (Tables 2, **S1**)  Click here for additional data file

Genes (56): AK2, AKT1, AKT3, ALDOC, CAMK2D, CCNE2, CCR7, CDC27, ELK4, EP300, HK1, HSPA6, IL6ST, ITGA2, ITGB3, ITGB8, ITPKB, ITPR1, JUN, MAP3K1, MAP3K14, MAP3K3, MAP3K5, MAP3K7, MAP3K8, MAP4K4, MAPK9, MET, MKNK2, MSN, PDE7A, PDE7B, PIP4K2A, POLE3, PPM1A, PPM1B, PPP1R12A, PPP3CB, PPP3R1, PRKACB, PRKAR1A, RAP1A, RAP1B, RAPGEF2, RBL2, ROCK1, RPS6KA3, RPS6KA4, RPS6KA5, SLK, SMAD7, SOCS4, SOS1, SYNJ1, TGFBR2, YWHAQ
Column: JCMM-23-967-s001.xls-MI-related_subpathways-path_04010_2
Caption: from all the reconstructed pathway graphs, which corresponded to 26 entire pathways (Tables 2, **S1**)  Click here for additional data file

Genes (67): AKT3, ANAPC13, ATF2, CALM1, CALM2, CD48, CDC23, CDC42, CRK, CUL1, DUSP1, DUSP10, DUSP2, DUSP22, E2F3, ELK4, EP300, FAS, FLT1, GDA, GLA, GMPPA, GNB5, GNG5, HSPA8, IFNAR2, IRAK4, ITGB8, ITPKB, ITPR1, LAMA1, MALT1, MAP2K1, MAP3K1, MAP3K7, MAP4K3, MAP4K4, MAPK9, MKNK2, P2RX4, PDE3B, PDE4D, PIK3CA, PIK3R1, PIKFYVE, PPP2R5C, PRDM4, PRKACB, PTEN, RAP1B, RASA1, RHOA, ROCK1, RPS6KA3, RPS6KA5, RRM2, SH2B3, SOCS3, SOS1, STAT3, TGFBR2, TNF, VAV2, VCL, VEGFC, YWHAQ, YWHAZ
Column: JCMM-23-967-s001.xls-MI-related_subpathways-MAPK_signaling_pathway
Caption: from all the reconstructed pathway graphs, which corresponded to 26 entire pathways (Tables 2, **S1**)  Click here for additional data file

Paper: PMC6349186
